Paper: PMC4153442
Gene lists read by software from the paper's tables and supplementary files (Rummagene). Names were converted to human gene symbols, whatever the organism studied; row order is not kept.

Column: v1.xml-Table_1-Unnamed_0
Genes (12): AIFM1, FDXR, G6PD, GAMT, HK2, INSR, MT-CO1, PTEN, SLC2A1, SLC2A4, TFAM, TIGAR
